Gene lists read by software from the paper's tables and supplementary files (Rummagene). Names were converted to human gene symbols, whatever the organism studied; row order is not kept.

Genes (19): BAG1 BCLAF1 CALM1 DAAM1 DKK1 ELK4 FRZB ITGA1 KIF5B KLK10 LAMTOR3 NFAT5 NRAS PAK1 PPP2CA RAB18 RAN RAP2A WNT9A
Column: main.nxml--Gene_name

Paper: PMC3557386
